Source: Rummagene, which extracts columns of genes from supplementary tables. Genes are given as human symbols even where the study used another organism, and not in the table's order.

Genes (9): ACKR2 CENPX DIO2 DIO3 MAB21L3 PSMD1 RPS5 UBA7 USE1
Column: 41598_2022_Article_15016.nxml--Unnamed_0
Caption: The identified parameters are given in Table **1**  Identified parameters and RMSE between the actual and simulated wand trajectoryS1D2D3MeanVar.S2D5D6S3D8D9S4D11D12S5D14D15

Paper: PMC9259637
